Source: Rummagene, which extracts columns of genes from supplementary tables. Genes are given as human symbols even where the study used another organism, and not in the table's order.

Genes (8): ANAPC13 CDC16 CDC23 ANAPC11 ANAPC5 ANAPC16 ANAPC10 ANAPC15
Column: v1.xml-Table_1-Budding_yeast_protein

Paper: PMC4386896
